Paper: PMC12174875
Gene lists read by software from the paper's tables and supplementary files (Rummagene). Names were converted to human gene symbols, whatever the organism studied; row order is not kept.

Column: CJP2-11-e70035.nxml-Table_2-Antibody
Genes (6): CD44, HAS1, HAS2, HAS3, HYAL1, HYAL2
